Paper: PMC4181119
Gene lists read by software from the paper's tables and supplementary files (Rummagene). Names were converted to human gene symbols, whatever the organism studied; row order is not kept.

Column: ppj-30-261.nxml--Code
Caption: G13, G14, BARImung 1 (BM1), and BARImung 6 (BM6) were used in this study (**Table 1**)  Sixteen mungbean genotypes used in this studyG1G2G3G4G5G6G7G8
Genes (6): BAG6, CLIC1, MSH5, PRB3, GPANK1, C6orf47
